Paper: PMC5591550
Source: Rummagene, which extracts columns of genes from supplementary tables. Genes are given as human symbols even where the study used another organism, and not in the table's order.

Column: 12864_2017_Article_4107.nxml--Gene_symbol
Caption: Up-regulated genes shared between the most specific gene-sets are shown in Table **3**  The function of genes with overrepresented GO termsS100A9THBS1TLR4CXCL8C5AR1MMP9NLRP12TREM1PLEKLGALS3OSMPTGS2ORM1IL1RNCSF3RCXCR2CAMPPTX3MRGPRX2AQP9CLEC4ELILRB3CD300LBSpecific to one gene setTNFRSF12ASFNPLAUROLR1CCRL2SERPINE2SRGNTUBA4AFCARPADI4APOBEC3BTREML4CD300LDCD300ASLC46A2SAMSN1TREML2
Genes (40): APOBEC3B, AQP9, C5AR1, CAMP, CCRL2, CD300A, CD300LB, CD300LD, CLEC4E, CSF3R, CXCL8, CXCR2, FCAR, IL1RN, LGALS3, LILRB3, MMP9, MRGPRX2, NLRP12, OLR1, ORM1, OSM, PADI4, PLAUR, PLEK, PTGS2, PTX3, S100A9, SAMSN1, SERPINE2, SFN, SLC46A2, SRGN, THBS1, TLR4, TNFRSF12A, TREM1, TREML2, TREML4, TUBA4A

Column: 12864_2017_4107_MOESM1_ESM.xlsx-Table_2-Unnamed_1
Caption: Details of study design and analysis are presented in Fig. **1**  Clinical parameters, bronchoalveolar lavage and pulmonary function results. Table S2. Top genes differentially expressed between horses with and without asthma after challenge, ranked by logFC. (XLSX 31 kb)
Genes (105): ADGRV1, ADRB2, AOX1, APOBEC3B, AQP9, ARG2, BIK, BPIFB2, C5AR1, CAMP, CCL20, CCRL2, CD300A, CD300LB, CD300LD, CDC25A, CIART, CLEC4E, CSF3R, CXCL8, CXCR2, CYCS, CYP2B6, DBP, DHRS9, EIF3D, FCAR, FOSL1, HCAR3, HIGD1A, HOMER1, IL1RN, ITGAX, ITPRID1, KANK4, KRT17, KRT6B, LGALS3, LILRB3, LRRC59, LYPD3, MFSD2A, MKNK2, MMP1, MMP3, MMP8, MMP9, MPST, MRGPRX2, MYCL, NFE2, NLRP12, NOP53, NR1D2, OLR1, ORM1, OSM, OXA1L, PADI4, PER3, PHLDA2, PIK3IP1, PLAUR, PLBD1, PLEK, PTCH1, PTGS2, PTPRU, PTX3, QARS1, RETN, RGS18, RUBCNL, S100A2, S100A9, SAMSN1, SELL, SERPINB2, SERPINE2, SFN, SIX5, SLC16A10, SLC2A4RG, SLC46A2, SLC4A11, SLC4A5, SLC7A11, SLC7A5, SLITRK6, SPRR1B, SRGN, SYNJ2, TEF, TGM1, THBS1, TLR4, TNFRSF12A, TREM1, TREML2, TREML4, TUBA1C, TUBA4A, VSTM1, YARS1, YPEL2

Column: 12864_2017_4107_MOESM1_ESM.xlsx-Table_2-Unnamed_2
Genes (105): ADGRV1, ADRB2, AOX1, APOBEC3B, AQP9, ARG2, BIK, BPIFB2, C5AR1, CAMP, CCL18, CCL20, CCRL2, CD300A, CD300LB, CD300LD, CDC25A, CIART, CLEC4E, CSF3R, CXCL8, CXCR2, CYCS, CYP2B6, DBP, DHRS9, EIF3D, FCAR, FOSL1, HCAR3, HIGD1A, HOMER1, IL1RN, ITGAX, ITPRID1, KANK4, KRT17, KRT6B, LGALS3, LILRB3, LRRC59, LYPD3, MFSD2A, MKNK2, MMP1, MMP3, MMP8, MMP9, MPST, MRGPRX2, MYCL, NFE2, NLRP12, NOP53, NR1D2, OLR1, ORM1, OSM, OXA1L, PADI4, PER3, PHLDA2, PIK3IP1, PLAUR, PLBD1, PLEK, PTCH1, PTGS2, PTPRU, PTX3, RETN, RGS18, RUBCNL, S100A2, S100A9, SAMSN1, SELL, SERPINB2, SERPINE2, SFN, SIX5, SLC16A10, SLC2A4RG, SLC46A2, SLC4A11, SLC4A5, SLC7A11, SLC7A5, SLITRK6, SPRR1B, SRGN, SYNJ2, TEF, TGM1, THBS1, TLR4, TNFRSF12A, TREM1, TREML2, TREML4, TUBA1C, TUBA4A, VSTM1, YARS1, YPEL2
